Paper: PMC3094196
Gene lists read by software from the paper's tables and supplementary files (Rummagene). Names were converted to human gene symbols, whatever the organism studied; row order is not kept.

Column: 1755-8794-4-28-S7.XLS-Bogunovic_et_al_2009-Bogunovic_et_al_2009_Patient_Immune_gene_profiles_and_immuological_grading
Caption: the immunological differences in the outcome, as well as in other clinical features of 5**7**  Additional file 7Bogunovic et al, 2009 distinct patient profiles and relationship to clinical phenotypes. Composite expression and immunological relevance score for all genes in each patient in this study. Demonstrated here as an example to offer an overview of the diversity and uniqueness of the immunological profile, detected by this approach in each individual patient samples  Click here for file
Genes (801): IL13RA2 ACKR1 TNFRSF1A VLDLR IL27 TLR4 FGFR1 ANPEP ITGA2 MUSK IFNB1 ICAM1 CXCL16 MYBPH OSM HLA-DQB1 FCGR2C DFFB CCL22 CCL21 PTGS2 KCNH8 PTK2B PTPN3 CD244 CD79A NFATC2 HES1 TNFRSF9 FOS FLT3LG CDH1 TF CSF3R CLDN3 IL3RA JAK1 FOXP3 ELK1 MADCAM1 KLRD1 CDC123 LAG3 CES3 MTTP HAX1 NOD1 TOLLIP ISG20 VCAM1 MRPS22 PTPN6 GPR132 CREG1 MASP1 RAD54L GTPBP4 IGBP1 TPX2 PTPN11 ABCG2 RIGI SCN5A LRCH1 NOLC1 VAMP2 FGF2 HLA-DRB1 APOBEC3B YWHAZ TLR9 THBD TSC1 IRF8 SOCS3 RUNX1 IL9 SMARCA4 MYDGF TLR3 CD55 COL4A3 ARMC10 SEC23IP SYNJ2 APOBEC3G ODC1 ENO2 CCL17 CCL2 ARHGEF7 CSF1R IGL SH2D1A MYC CCR3 IL25 PF4 SDHC RAG2 TSHR CD1D YY1 DNM1 CXCL9 ABCF1 CD36 SELL GZMK RAC1 PIGR ANAPC2 SELE IL23A DAP IL7R MBP P2RY4 TXN CCR6 RBMS3 FOXO3 CSH1 RABEPK GNRH1 CLDN7 STAT5A XCL1 TSPYL2 ICOS HLA-G LCK IL27RA PRKDC CD274 GRAP2 CA5A RAD52 CISH VIT TNFRSF13C CD28 VEGFC CCL13 GATA2 PTPRT B3GAT1 TG ITGB3 LTA DEFB1 F2R CCL8 CD47 SUMF2 SELPLG IL5 IL22RA2 GZMB IRF2 CR1 PRDM1 CCK CXCL13 NOD2 IFNA17 TNFSF13B WNK1 ITGB1 IRAK1 CXCL12 IL1RAP RELL1 IL17A EPO IL17C VAMP7 CEBPA RELT EDC4 CSF2 IL12RB1 IL17RA IL2 TP63 ACVRL1 IL7 FYN SV2A IL17F TPSG1 PDGFRB KEAP1 MYOM2 LIF NOL3 BRD3 TNFSF13 MT2A ATP8A2 ABL1 AMPH CEBPD CD276 CCL24 PRTN3 CD4 IL18BP MPV17 GP6 LDLR CD40 IFNA8 ROR2 GPR160 SUCO RPS27A FCGRT IL15 IL1B BCL2L11 ILF2 SSB MLANA ALB IL18 CCL5 ITIH4 ITGA5 IL2RA CX3CL1 CD40LG CTNNB1 NOTCH4 PECAM1 TLR2 CD5 CD33 ITGA6 MDK MAPK1 RAD51 ITGB2 LTF BTK CCL18 CA1 TAP2 RIPK2 LYN C5AR1 FASLG TTF2 IL1A TSLP ANAPC1 POLH B2M CD8A PIGA IL6R IL4 DUSP2 TOX TPSAB1 HGS KLK8 EDN1 MAPK14 CFP IL6 IL26 CD46 ITGAE L1CAM IFNG CXCR6 CBFA2T2 KLRC4 FRAS1 CA7 HRH2 DEFA5 ACTB ELANE CD58 TNFRSF17 CD22 LGR6 TNFRSF8 MVK RPA1 APOE TNFRSF13B CD1C MMP9 SDC1 IRAK4 HCST TNFSF4 ST8SIA4 CCR7 IGLL1 UNK VWF PML GAST JUN F8 GATA1 TLR10 RELL2 S100A8 CXCR2 CD83 SPP1 CR2 ISYNA1 SFTPD TGM2 LTBR CXCR3 RARA ITGAX SUGP1 LAT2 EXOSC1 MAPK9 TGFBR1 HLA-DRB4 ALOX5 PIK3CG SLC39A4 STAT4 SLC25A23 EDA PLA2G7 S100A9 TNF IL18RAP DUSP19 TLR1 HLA-F ABCC11 ISG15 PTEN IL17D PAWR IL1R1 SHC1 GFM1 CIITA KCNH4 NCAM1 STX4 MAVS ARHGAP45 REL PDCL ALCAM IL5RA MAPT GATA3 AKT1 RET BCL2 TNFRSF10A CCND1 GABARAP JCHAIN IFNL1 LRPPRC IL10RB HLA-E BPI GAB2 MKI67 IL22 SRRM1 CDC42 KIR2DL4 PRG2 KMT2A ILF3 IL11 KITLG AICDA SLC25A24 RBM47 HLA-DQA1 CAMLG JAK2 MPO ENPEP CD69 F2RL3 SLC26A4 IL10 IFITM2 GATD3 LYST KIR2DS4 NDUFA2 CD207 F3 CD19 PXN TCF3 ORC3 ADIPOQ MAP2K5 KRT20 IL19 TBX21 DR1 HRH1 DFFA CEBPB TICAM1 CD72 EBF1 HOXC4 SNAP23 PLA2G4A RELB CASP1 WNK2 PRF1 TNFRSF4 IRF1 FETUB CSF2RA FSCN1 CDA IKZF1 CD9 NFE2L2 TCIRG1 RHOA VPREB1 LGALS3 UBA52 PTPRN PTBP1 EPHA2 FOXC2 RAG1 PLEK STAT2 KIR2DS3 TRERF1 IL13 HLA-B IL1R2 PTN CTSG XBP1 MAP2K1 MEFV CD59 POLG2 MOG IFNA2 CD53 SST ACVR1B TLR7 DES AGT CDKN1B IL18R1 TNFRSF10B IRF5 MBTPS1 IL2RG FCGR1A POLE3 INPP5D GABPA SLAMF1 ITGA2B ACP1 DNASE1L3 TPPP CXCL6 CD177 SUMO2 NFKBIZ S100B KEL CD81 IL2RB RNASEH2A PPBP IL4R IL17B STAT5B MAPK10 SELP CD300LF APC2 TAC1 STAT1 GPNMB EPX SEC14L2 A2M MAPK12 MTIF3 PROP1 PTS FXN ACVR1C IL20 MMP2 ZAP70 CD44 SEC14L3 CTLA4 MYB COL14A1 NFKBIA ATP4A FLT3 APPL1 MAP3K2 TNFRSF11B NFE2 ATP12A ITGA4 IL20RA CCND2 CETP POLR1D PSMC5 CTF1 ADORA3 CD7 ABCA1 RBPJ RAB3GAP1 USP18 ATM POLR1C ITGB4 NOTCH3 KNG1 LCP2 VAV1 TLR6 MICB CD24 IFNAR1 PSMB5 MS4A1 IL3 CDAN1 CD2 MX1 FCER2 CDR2 STK17B IRF9 PLG FCGR3B ATRX CD6 HBEGF NSF EPOR MTSS1 LYVE1 IL12B FCGR2B CNOT6 KLRB1 ERBB2 GALK1 KIR2DL2 CCL7 FN1 ABCC8 LRP1 TOR1A VEGFA MSMB SLAMF7 CMA1 MRPL35 OMG NELFE MAPK7 TNFSF8 SUPT20H AGER HLA-C CXCL1 LTB4R CD74 TRD IL6ST REN CDC25C JAK3 CCL20 IRF7 IFNAR2 TFPI MAG IRF4 IFITM3 UBASH3B KIR3DL3 NFE2L1 ADCY7 HBB SIGLEC11 AIMP2 HLA-A MMP1 TRAF2 TPO ITGAM CLDN4 CD86 FCGR2A TP53 LANCL1 CYCS PNKD CD27 STK32C PLB1 KIR2DS5 KIR2DL1 CD14 CILK1 HSPD1 TRA LATS1 APP LIFR LTB CFB SPI1 SERPINA1 PNMA2 JUNB IL13RA1 FLT4 GEM IL1RN CD80 INS HDC MEF2C SYT1 SLC7A14 CD79B TFAM SLC20A1 CD1B YARS1 TAP1 CX3CR1 WT1 CCR1 SIRPA IL24 QRSL1 MSR1 TIRAP PAX5 ITGAL C1S CXCL2 PRL PTGDS AMH BLK TAGLN3 RNASE3 CFH SLPI BLNK ASRGL1 VTN G6PD AQP2 CANX SLC1A2 CXCL10 KLHDC2 CCL19 SPN ADA TFRC CD52 COL17A1 ERVW-1 SPNS1 TBK1 KIR3DL1 SH2D1B OXTR MPP1 NODAL SYK CD34 IFIH1 PTAFR BCL6 CCL4 GJA8 CXCL8 CSF3 PDPN CD38 CEACAM5 IL23R KIT RIMS2 NRF1 RBM45 TIE1 AFP PROC CXCR4 KIR2DS1 CREBBP CD63 MME NUDT6 LY96 FUT4 CLDN1 MYD88 POU1F1 TRIM37 POLQ VIM PREB THY1 STAT6 KARS1 CD300A IL16 CREM AIRE FURIN AHSA1 PTPRC LPL IL21R PTH BCL2L1 FEV MASP2 MPL IL11RA HLA-DPB1 PMEL PSMB9 IFI27 KIR2DL3 IFNL2 F5 SOCS1 POMC SUMO3 MBL2 SUMO1 LBP ANXA5 NOTCH1 BAX KLHL2 GP1BA CCR4 CCL11 TNFRSF21 PROX1 GZMA IL21 IRF3 CSF1 ALK TUBGCP2 LGALS1 IL10RA KLRK1 KIR2DL5A FGF13 TYK2 TRPV5 CASP3 C1R CD1A MMP12 FAS P4HB
